Paper: PMC10758654
Source: Rummagene, which extracts columns of genes from supplementary tables. Genes are given as human symbols even where the study used another organism, and not in the table's order.

Column: WJGO-15-2169.nxml--Unnamed_1
Caption: levels and GERD. The 39 SNPs of IVs for butyrylcarnitine are shown in Table **2**  Genetic predictors of butyrylcarnitine and their association with GERDSEOASLP2RX7CABP1MLECSPPL3RP11-210L7.1SLC16A9KIF17VTI1AGRID1RP11-410C4.4CTA-21C21.1NECAP1P1RNA5SP192AC007131.2RNU4-1WACC8orf37-AS1LINC01765PRKCH-FSIP1SLC22A4CITCACNA1SCAMKK2AC019050.1COX6A1FER1L6LINC01048SGO1-AS1KB-1410C5.3RN7SL599PTMEM117HNF1A-AS1SLC38A4HNF1A
Genes (21): CABP1, CACNA1S, CAMKK2, CIT, COX6A1, FER1L6, FSIP1, GRID1, HNF1A, KIF17, MLEC, OASL, P2RX7, PRKCH, SLC16A9, SLC22A4, SLC38A4, SPPL3, TMEM117, VTI1A, WAC
